Paper: PMC2881024
Gene lists read by software from the paper's tables and supplementary files (Rummagene). Names were converted to human gene symbols, whatever the organism studied; row order is not kept.

Column: 1471-2164-11-285.nxml--Human
Caption: 25 intron-containing genes in the ten gene families that compose the glycolytic pathway (Table **1**)  Gene families encoding glycolytic enzymes and the parent genes that are retroposedGene NameHK1HK2HK3GCKHKDC1GPI1PFKLPFKMPFKPALDOAALDOBALDOCTPI1GAPDHGAPDHSPGK1PGAM1PGAM2PGAM5ENO1ENO2ENO3ENO4PKLRPKM2
Genes (25): GAPDHS PFKM ENO3 PIGQ ENO1 ALDOC ENO2 HKDC1 PGAM1 ALDOA PFKP PFKL HK1 PGAM5 PGAM2 TPI1 PGK1 GCK HK3 ALDOB GAPDH ENO4 HK2 PKLR PKM
